Paper: PMC3242591
Gene lists read by software from the paper's tables and supplementary files (Rummagene). Names were converted to human gene symbols, whatever the organism studied; row order is not kept.

Column: bjc2011401x4.doc-0-Target
Caption: Click here for additional data file
Genes (13): MYCL, IGF1, MTSS1, MMP13, NR4A3, VEGFA, RORB, CD44, SMAD2, CDH6, RB1, SMAD4, TIMP3
